Paper: PMC13594937
Source: Rummagene, which extracts columns of genes from supplementary tables. Genes are given as human symbols even where the study used another organism, and not in the table's order.

Column: mmc2.xlsx-TableS4_Lead_SNP_fine-map-Unnamed_15
Genes (206): A4GALT, ABCA7, ABCG5, ABCG8, ACADM, ACER3, ACP2, ACTN3, ACY3, ADAM10, AHNAK, AKNA, ALDH1A2, ALDH3B2, ALDH5A1, ANO1, APOA5, ARFGAP2, ARFGAP3, ARHGAP1, ARHGAP45, ARL2, ATG13, ATP10D, ATP6V1G1, AXDND1, BUD13, C11orf86, CARNS1, CBLIF, CCDC86, CCS, CDC42BPG, CERS4, CFL1, CKAP5, CLP1, CNOT12, CNOT3, COX8A, CPT1A, CPT2, CREB3L1, CRY2, CSTPP1, CTNND1, CTSF, CYB5R3, CYP4F11, CYP4F12, CYP4F2, CZIB, DAGLA, DDB2, DDO, DEGS1, DGKZ, DPP3, EFEMP2, EHBP1L1, ELOVL2, F2, FADS1, FADS2, FADS3, FAM20B, FGF3, FGF4, FNDC4, FNIP1, FOLH1, FRMD8, GAL3ST1, GCKR, GPLD1, GSTP1, ISM1, KDM2A, KRTCAP3, LARGE2, LGALS12, LIPC, LRP8, LRRC55, LTBP3, MADD, MAGOH, MAJIN, MAPK8IP1, MARK2, MED19, MRPL16, MS4A14, MS4A3, MS4A4E, MS4A6A, MS4A6E, MYBPC3, MYRF, NAA40, NDUFS8, NDUFV1, NOMO1, NPIPA5, NR1H3, NTAN1, NVL, NXF1, OOSP1, OOSP2, OOSP4B, OR10V1, OR4A15, OR4A16, OR4A47, OR4B1, OR4C12, OR4C13, OR4C15, OR4C5, OR4D10, OR5AK2, OR5AL1, OR5AR1, OR5M1, OR5M10, OR5T2, OR5T3, OR8J3, OR8U3, OR9G1, OR9G4, OR9Q1, OSBP, P2RX3, P4HA2, PACSIN3, PATL1, PC, PDLIM4, PDXDC1, PHF21A, PLAAT2, PLAAT3, PLAAT5, POLD4, POLR2G, PPP2R5E, PPP6R3, PTPRJ, RAB3IL1, RABGGTB, RAD9A, RBM4B, RELA, RMDN1, RPS6KA4, RPS6KB2, RRN3, SAMM50, SDR42E1, SEC14L6, SERPING1, SF1, SGPP1, SIDT2, SLC22A10, SLC22A16, SLC22A25, SLC22A4, SLC22A5, SLC22A9, SLC29A2, SLC39A13, SLC3A2, SLC43A3, SNX17, SOAT1, SPTLC3, SSH3, SSRP1, SYCP2L, TBX10, TCIRG1, TCN1, TESMIN, THEM4, TIMM10, TMC4, TMEM134, TMEM151A, TMEM229B, TMEM258, TMEM268, TOP6BL, TOR3A, TP53I11, TPCN2, TRIM48, TRIM49B, TRIM51G, TRPT1, UGT8, WHRN, YPEL4, ZFP91

Column: mmc2.xlsx-TableS7_Coloc_GWAS2eQTL-Unnamed_1
Genes (327): A4GALT, ABHD17C, ABLIM1, ABO, ACADM, ACCS, ACO2, ACP2, ACTN3, ADH5, ALDH3B1, ALKBH3, ANKRD42, ANKS3, APOA1, APOBEC3B, AQP11, ARAP1, ARL2, ATP11B, ATP23, ATP5F1D, ATP5MK, ATP8B3, B3GALT2, B3GALT9, BAD, BANF1, BEST1, BSCL2, BTBD18, BYSL, C10orf143, C11orf24, C11orf58, C1QTNF4, C4A, C9orf152, CAPN1, CASKIN2, CATSPERB, CCDC102B, CCDC137, CCDC146, CCDC50, CCDC88B, CCDC90B, CCS, CD5, CD6, CDC42BPG, CDK2AP2, CEP104, CEP164, CFL1, CHADL, CHI3L1, CHKA, CIMAP2, CLCF1, CLRN1, COL27A1, COX8A, CREM, CTNND1, CTSF, CTSW, CUL2, CYP2U1, CYP4F12, DAGLA, DDB2, DEGS1, DESI1, DPF2, DPP3, DTX4, EEF1G, EFEMP2, EHBP1L1, ELF2, EML3, EML6, ENTPD2, EPOR, ERBIN, ERGIC2, ESR2, EXT2, FADS1, FADS2, FADS3, FAM111B, FAM153A, FAM168A, FBXO28, FES, FIRRM, FOLR3, FUT7, FZD8, GALNT5, GANAB, GBA2, GFI1B, GLYATL1B, GPAM, GPR137, GSAP, GTF3C5, HABP4, HADHB, HES6, HLA-G, HLTF, HMGA1, HOXA10, HPS3, HSF2BP, IER5, IGHMBP2, IL18BP, IL1R2, IL7, INCENP, IRAK1BP1, KATNIP, KCNE3, KCNK5, KCNV2, KCTD1, KIF24, KLF10, KLHL35, KYNU, LARGE2, LGALS12, LINGO2, LIPC, LMAN2, LPGAT1, LPL, LRFN4, LRP5, LRSAM1, LTBP3, LYPD2, MADD, MAN1A2, MAP3K11, MARCHF6, MCAT, MCF2L, MCM3AP, MCM9, MED19, MEN1, MIER1, MIMS2, MRPL21, MRPL48, MTCH2, MUS81, MYBPC3, MYBPH, MYRF, NAALADL1, NAGA, NDST1, NDUFA6, NFKB2, NMRK1, NOCT, NOL9, NR1H3, NSUN7, NT5E, NTAN1, NUP160, NUP50, NXF1, OR2A1, PABPC4, PACS1, PAFAH1B2, PAG1, PANX1, PANX2, PAPSS1, PAWR, PC, PDLIM4, PDXDC1, PELI3, PHETA2, PHF5A, PHIP, PIEZO1, PKIA, PLAAT3, PLAAT4, PLEKHA7, PLPPR2, PMM1, PODN, PODXL2, POGLUT1, POLD4, POLL, POLR3H, PPIP5K2, PPP1CA, PRDX5, PSMC3, PSMD1, PSMD5, PSRC1, PSTPIP2, PTPRJ, PTPRM, RAB11B, RAB3D, RAB3IL1, RAD9A, RALY, RFXANK, RGL3, RGP1, RIN1, RNASEH1, RNASEH2C, RNF181, RNF20, RORA, RPL34, RPS6KA4, RPS6KB2, RRP7A, RTL6, RTN3, S100A10, SAC3D1, SART1, SCGB1A1, SELENOH, SELL, SELP, SEPTIN3, SERPING1, SETD4, SF3B2, SFRP1, SH3RF3, SHOC1, SIGLEC15, SLC14A1, SLC15A3, SLC22A4, SLC22A5, SLC35C1, SLC3A1, SLC43A1, SLC68A1, SMDT1, SMTNL1, SNW1, SNX15, SNX32, SPDYC, SPRED1, SRP19, SSH3, SSR1, ST13, STIP1, SUPT3H, SUSD1, SYT12, TATDN1, TBC1D10C, TBC1D24, TBCA, TCF20, TCIRG1, TENT5C, THBS3, THRA, TIGD3, TIMM10, TM4SF19, TM7SF2, TMC4, TMEM109, TMEM132A, TMEM134, TMEM216, TMEM223, TMEM258, TMEM51, TMEM98, TMTC4, TMX2, TOB2, TP53I11, TP53TG5, TPCN2, TPGS2, TRIM64B, TSEN34, TSPAN16, TTC3, TTC9C, UBE2F, UROS, UTP4, WBP1L, WDR3, XRRA1, ZC2HC1A, ZDHHC5, ZFP91, ZNF277, ZNF397, ZNF408, ZNF583, ZNF765, ZPR1

Column: mmc2.xlsx-TableS8_Diff_Ab-Unnamed_1
Genes (1327): A1CF, ABCB1, ABCB10, ABCB4, ABCC4, ABCG1, ABCG2, ABHD2, ABHD8, ABRACL, ABRAXAS2, ACAA1, ACBD6, ACER3, ACHE, ACKR1, ACKR5, ACP1, ACP5, ACSF3, ACSL6, ACTG2, ACYP2, ADAM17, ADAM21, ADAMTS1, ADAMTS2, ADAMTS3, ADAP1, ADCY1, ADCY9, ADIPOR1, ADM, AFMID, AGAP9, AGL, AGPAT1, AGPAT4, AGRN, AHNAK, AHSP, AIDA, AIM2, AIMP2, AK1, AKR1C8, AKR1E2, AKR7L, ALAS2, ALDOB, ALG13, ALK, ALKBH1, ALPL, ALPP, AMBN, AMBP, AMFR, AMOT, ANGPTL1, ANK1, ANKDD1A, ANKH, ANKRD13B, ANKRD22, ANKRD28, ANKRD6, ANKRD9, ANO7, ANP32B, ANXA3, AOAH, AP2B1, AP2M1, AP2S1, AP3M2, APCDD1, APOA1, APOBEC3G, AQP1, AR, ARHGAP10, ARHGAP11B, ARHGAP28, ARHGEF12, ARHGEF37, ARHGEF6, ARID5B, ARL4C, ARL8A, ARPC5L, ART5, ARTN, ASB11, ASB14, ATG3, ATP10A, ATP10D, ATP11C, ATP13A2, ATP1B2, ATP2B4, ATP4A, ATP5F1B, ATP5F1E, ATP5PF, ATP5PO, ATP6V1G1, ATP8B4, AVL9, AZI2, B3GALT4, B3GAT1, B4GALT3, BABAM1, BAG1, BAG6, BAIAP3, BANK1, BARD1, BATF, BATF2, BAX, BBOF1, BBX, BCAM, BCL11A, BCL11B, BCL2A1, BCL2L1, BCL2L13, BCL6, BCLAF1, BCO1, BCR, BET1L, BEX1, BHMT2, BLVRB, BMF, BMP1, BNIP3, BNIP3L, BOLA3, BORCS5, BORCS8, BPGM, BRD1, BSG, BTBD18, BTF3, BTG2, BTN3A1, BTNL2, BYSL, BZW2, C11orf71, C16orf95, C17orf107, C1orf162, C20orf202, C22orf42, C2orf92, C4orf46, CA1, CABYR, CACNA1E, CACNA2D2, CALCOCO2, CALCR, CALHM1, CALHM6, CAMK2D, CAP1, CAPN15, CAPNS2, CARMIL3, CARS2, CASP1, CASP12, CASP4, CASP5, CASP9, CASR, CATSPERT, CAVIN4, CBX6, CBY1, CCDC167, CCDC6, CCDC71, CCDC88C, CCDC97, CCL3, CCN5, CCND2, CCNDBP1, CCNF, CCNI, CCSER1, CCT4, CD200, CD244, CD247, CD274, CD55, CD83, CD8A, CDC23, CDC27, CDC34, CDCA7L, CDK14, CDK8, CDKL1, CDNF, CDV3, CDYL, CEACAM16, CENATAC, CENPA, CEP290, CETN3, CETP, CFAP61, CHCHD3, CHCHD5, CHD7, CHMP1A, CHPT1, CHRNA4, CHST10, CIMAP2, CIP2A, CISD2, CLASRP, CLDN19, CLDN24, CLEC4D, CLIC1, CLIC2, CLSPN, CLSTN3, CMAS, CMPK2, CMSS1, CNGA3, CNIH4, CNPPD1, CNTN4, CNTNAP2, COA4, COBLL1, COG8, COMMD1, COMMD7, COPE, COPS3, COPS9, COPZ1, COQ6, CORO1B, COX7A2L, CPNE7, CPT1A, CR1L, CR2, CRACDL, CREB3L4, CREG1, CRISPLD2, CSMD1, CTAGE9, CTBP1, CTDSP1, CTNNAL1, CTPS1, CTPS2, CTSE, CTSO, CTSW, CUX2, CYP1A1, CYP3A7, CYP4F8, CYP7A1, CYSRT1, DAAM2, DAP, DAZL, DBF4B, DCAF10, DCAF12, DCC, DCUN1D1, DCUN1D3, DDI1, DDX54, DDX6, DEAF1, DEFA3, DERL1, DES, DHCR24, DHTKD1, DHX16, DIRAS3, DIS3L2, DISC1, DISP3, DLAT, DLEC1, DLGAP2, DMAP1, DMPK, DMTN, DMWD, DMXL1, DNAJA3, DNAJC28, DNAJC30, DNAJC6, DNASE1L3, DNMT3B, DOCK4, DPM2, DPP3, DPYSL3, DPYSL5, DRAM1, DRAM2, DRD5, DTL, DTX4, DUSP3, DYNC1H1, DYRK1B, DYRK3, DZIP1L, E2F6, ECE1, ECI1, ECSIT, EEF1AKMT1, EFTUD2, EGFL6, EIF1, EIF2AK1, EIF4EBP2, ELANE, ELAVL4, ELK4, ELOB, ELOF1, EMC3, ENDOV, ENTPD5, ENTREP1, EPB41, EPB42, EPHX3, ERMAP, ERVFRD-1, ERVMER34-1, ESS2, ESYT1, ETHE1, ETS1, EVA1B, EVA1C, EXOC3, EXOG, EXTL1, F10, FAABTP, FABP3, FADD, FADS2, FAM20B, FAM24A, FAM25A, FAM78B, FANCG, FASTKD4, FAT4, FBXL12, FBXL15, FBXO31, FBXO6, FBXO9, FBXW11, FCER1A, FCER1G, FCGR1A, FCHO2, FCRL1, FCRL2, FDX2, FECH, FIGN, FIS1, FKBP1B, FKBP8, FLACC1, FMNL3, FNBP1L, FNIP2, FOCAD, FOXD4L4, FOXE3, FOXN3, FOXO4, FPR1, FRMPD1, FUCA1, FUNDC2, FUS, FXYD6, FYCO1, G0S2, GABARAPL2, GABRB1, GABRR2, GADD45B, GALK2, GALNT10, GALNTL6, GANC, GAPT, GATA1, GATAD1, GBP2, GCAT, GCH1, GCHFR, GCKR, GCSAML, GEMIN5, GEMIN6, GFI1, GFUS, GHITM, GID4, GID8, GIT1, GJC2, GJC3, GLE1, GLG1, GLIS3, GLOD5, GLRX, GLRX5, GMFG, GMPR, GNG11, GNG2, GNLY, GNMT, GNPTG, GOLGA2, GOLGA5, GOLM2, GPC6, GPD1, GPR135, GPR85, GPRC5B, GPX1, GRID2IP, GRIFIN, GRPEL1, GSAP, GSPT1, GSTO1, GTF2H2C_2, GTF2H4, GUCD1, GUCY2F, GUK1, GYG1, GYPA, GYPB, H2BC14, H4C16, H4C3, H4C6, HAGH, HBQ1, HCCS, HCN3, HCRTR1, HDGF, HDHD5, HEATR5B, HEG1, HEPACAM2, HERC2, HEXB, HGD, HHIPL2, HIPK2, HK3, HLA-B, HLA-C, HLA-DOB, HMBS, HMGB2, HNRNPR, HOMER3, HORMAD1, HP1BP3, HRH3, HS1BP3, HSD11B1L, HSD11B2, HTT, HUWE1, ICA1, ID2, IDS, IFFO2, IFI30, IFI35, IFIT1B, IFIT3, IFITM1, IFITM3, IFRD2, IFT52, IGF1R, IGF2BP2, IGSF6, IGSF9B, IKBIP, IL12RB2, IL15, IL17C, IL18BP, IL19, IL1B, IL1RN, IL20, IL2RG, ING2, INTS12, IRF1, ISCA1, ISCU, ISG20L2, ITGB5, ITGB7, ITLN1, ITLN2, ITPR1, JAGN1, KAT2B, KCNA1, KCNAB3, KCNH1, KCNH3, KCNJ1, KCNJ15, KCNJ9, KCNN4, KCTD17, KEL, KIAA1549, KIF14, KIF26A, KIFC1, KIR3DL2, KIRREL3, KLC3, KLF1, KLF10, KLF14, KLHDC8A, KLHL21, KMO, KRIT1, KRT1, KRT36, KRT72, KRT73, KRTAP10-11, KRTAP5-9, LBX2, LDB2, LDLR, LETM1, LGALS3, LGR6, LHFPL2, LIG1, LILRB2, LILRB3, LIM2, LIMK2, LIPH, LIPM, LIX1, LMAN2, LMCD1, LMNB1, LMO2, LNPEP, LOXL3, LPAR2, LRCH1, LRP10, LRRC2, LRRC3, LRRC37A, LRRC7, LRRC74B, LSG1, LSM1, LTBP4, LY6E, LY6G6C, LYAR, LYPD4, LYRM1, LYSMD4, MACF1, MAD2L1BP, MAF1, MAFA, MAGOH, MAMLD1, MAN1B1, MANSC4, MAOB, MAPK13, MAPKAPK2, MARK3, MATK, MCEE, MCEMP1, MCUR1, MDC1, MDM4, MED18, MED7, MEF2C, MEN1, METAP1D, METTL9, MFAP3L, MFSD2B, MGAM, MGST3, MIMS2, MKRN1, MLH3, MLLT6, MMD, MME, MMP14, MMP25, MMP9, MOGAT1, MON1A, MORC1, MOSPD1, MPP1, MPPED1, MPST, MPV17L2, MRAS, MRPL19, MRPL44, MRPL47, MRPL53, MRPS16, MS4A2, MS4A6E, MSH6, MSI1, MSRB2, MTAP, MTFP1, MTFR1, MTHFD2L, MTMR3, MUC3A, MXI1, MYCBP2, MYD88, MYH10, MYL4, MYO15A, MYO7A, MYO9A, NAA38, NAA40, NACC2, NAGLU, NANS, NCALD, NCAPD2, NCAPD3, NCOA4, NDUFA11, NDUFA12, NDUFA2, NDUFAF6, NDUFS6, NDUFS8, NECTIN3, NEDD4L, NEFL, NEMP1, NETO1, NEU3, NEURL1, NFE2, NFIX, NFS1, NHERF4, NHLH1, NICN1, NIT1, NKAP, NMRAL1, NMUR1, NOP9, NOTCH2, NPBWR1, NPC1, NPC2, NPTX2, NR1D2, NRARP, NRXN3, NSD2, NSUN3, NSUN7, NTAN1, NTNG2, NTRK2, NUDT22, NUDT4, NUMBL, NUP133, OAF, ODC1, OLAH, OPTN, OR1L3, OR2H1, OR2T27, OR2T4, OR2W3, OR3A2, OR51I1, OSBP2, OSBPL3, OSBPL5, OSER1, OSM, PABIR1, PABIR2, PACC1, PADI4, PAFAH2, PAGE2B, PAN2, PAPOLA, PBX3, PCDH17, PCDHB13, PCDHGA5, PCDHGB4, PCF11, PCGF5, PCNT, PCSK1N, PCTP, PCYT1B, PDE3A, PDE6A, PDE8A, PDGFD, PDGFRB, PDK1, PDS5A, PDS5B, PEA15, PEF1, PERM1, PFKFB2, PFN4, PGBD1, PGLS, PGM2L1, PHEX, PHF21B, PHF23, PHF8, PHLPP2, PHPT1, PI3, PIGF, PINK1, PIP4K2A, PIP4K2C, PIP5K1A, PIPOX, PIRT, PITHD1, PITX3, PKD1L3, PKHD1L1, PKIG, PKN3, PKNOX1, PLA2G12A, PLA2G4B, PLAAT3, PLBD1, PLCD1, PLEK2, PLEKHA6, PLEKHF2, PLIN4, PLP2, PLPP5, PLPP7, PLPPR3, PLSCR1, PLSCR4, PMF1, PNISR, PNP, PNPO, POFUT4, POLDIP2, POLE2, POLL, POLR1D, POLR2L, POLR3F, POMGNT1, POMK, POU4F3, PPARD, PPARGC1A, PPBP, PPCS, PPFIBP2, PPM1A, PPP2R5B, PPP3R1, PRCD, PRDX2, PRDX4, PRDX6, PRELP, PRF1, PRICKLE1, PRKCZ, PRKD3, PRKG1, PROB1, PRPSAP2, PRR5L, PRSS1, PRSS8, PRUNE2, PSENEN, PSMD9, PSME4, PTGDR, PTGFRN, PTGR2, PTMS, PTPN20, PTTG2, PUM2, PXDNL, PYGB, PYY, QPCT, QRSL1, RAB11FIP3, RAB11FIP5, RAB1B, RAB20, RAB2B, RAB30, RAB34, RAB35, RAB39A, RAB3GAP2, RAB42, RAB5IF, RAB6A, RABEP1, RABEPK, RABL6, RAD23A, RAD51D, RAD52, RAE1, RALBP1, RALGPS2, RASA3, RASGRP3, RASSF1, RBBP4, RBM26, RBM38, RCL1, REC114, REEP6, REM2, REST, RFC2, RFC3, RFPL1, RGL3, RGPD2, RGS10, RHAG, RHBDD1, RHBDD2, RIDA, RILP, RIMS3, RIOK3, RIPPLY1, RMND5A, RNASEH2B, RNF10, RNF123, RNF14, RNF166, RNF181, RNF207, RNF208, RNF217, RNPS1, ROBO3, ROGDI, RPA3, RPIA, RPL17, RPL27A, RPL4, RPLP2, RPS11, RPS29, RSAD2, RTL6, RUMY4, RUNDC3A, RUNX3, RUSC1, RYR1, S100A12, S100A6, S100A8, S100A9, S1PR1, S1PR5, SAG, SAXO5, SBF1, SBK1, SCHIP1, SCNM1, SDAD1, SDHAF3, SDK2, SDR39U1, SDS, SDSL, SEC14L4, SEC23A, SEC61B, SEC63, SECISBP2L, SELENBP1, SELENOK, SEMA4A, SEMA4C, SERF2, SERPINB6, SERPINE2, SESN1, SESN3, SETD9, SFI1, SFPQ, SFT2D2, SGIP1, SGSM1, SHISA7, SHISA8, SHROOM1, SIAH2, SIGLEC5, SIRT6, SKA3, SLA2, SLAMF7, SLC11A1, SLC12A9, SLC14A1, SLC16A8, SLC1A5, SLC22A12, SLC25A12, SLC25A20, SLC25A37, SLC25A38, SLC25A39, SLC26A8, SLC27A1, SLC2A1, SLC2A14, SLC2A4, SLC2A5, SLC30A3, SLC30A8, SLC35E4, SLC38A11, SLC38A5, SLC40A1, SLC4A1, SLC4A4, SLC4A5, SLC66A1, SLC6A19, SLC6A8, SLC6A9, SLC71A2, SLC7A5, SLC9A7, SLC9A8, SLC9D1, SLFN14, SLIRP, SMAD1, SMAD7, SMARCA2, SMARCD3, SMIM19, SMIM24, SMIM5, SMOX, SNAP47, SNRPD1, SNX17, SNX3, SNX4, SORBS1, SORT1, SP140L, SPATA25, SPATA2L, SPATA31F1, SPDYA, SPDYE5, SPECC1, SPMAP1, SPN, SPOCK1, SPON2, SPSB2, SPTA1, SPTB, SPTBN5, SQOR, SRD5A3, SRGN, SRRD, SRSF2, SSB, SSBP1, SSR4, SSU72, ST13, ST3GAL1, ST6GALNAC4, STAP1, STARD3NL, STARD6, STARD9, STIMATE, STK11, STK32B, STOM, STOML2, STRADB, STRAP, STRBP, STX6, SUMO3, SUN2, SUN3, SURF2, SURF4, SVBP, SWAP70, SWI5, SYNE1, SYNE4, SYNGR3, SYTL3, TADA2A, TADA2B, TAF5L, TAL1, TAP1, TASOR2, TATDN2, TBC1D10A, TBC1D7, TBL1XR1, TBPL1, TBR1, TBX10, TBX19, TCEAL9, TCF15, TCF25, TCF4, TCFL5, TCHHL1, TCP11L2, TCTA, TECTA, TENM3, TENT5C, TERF2IP, TESC, TEX2, TEX38, TFDP1, TFR2, TFRC, TGM2, THAP3, THBS3, THNSL2, THOC2, THUMPD1, TIAL1, TIGIT, TLCD4, TLE6, TLK1, TLN1, TMA7, TMC5, TMCC2, TMEM119, TMEM147, TMEM14B, TMEM14C, TMEM183A, TMEM184B, TMEM187, TMEM222, TMEM255B, TMEM272, TMEM39B, TMEM51, TMEM63B, TMEM9B, TMOD1, TMPRSS9, TNFAIP3, TNFRSF11A, TNFRSF18, TNFSF10, TNFSF13B, TNFSF4, TNIP1, TOB2, TOM1L2, TOP6BL, TOPORS, TP53INP2, TP53RK, TPGS2, TPRA1, TPT1, TRAFD1, TRAK2, TRANK1, TRIM10, TRIM25, TRIM58, TRIM66, TRPV6, TSEN54, TSPAN14, TSPAN15, TSPAN5, TSPAN7, TSPAN9, TSPOAP1, TSPYL6, TTC22, TTC38, TTC9B, TTL, TTLL3, TUNAR, TUSC2, TXN2, TXNRD2, UBAC1, UBB, UBE2D3, UBE2H, UBE2J1, UBQLN1, UBR5, UBXN6, UCHL1, UFD1, UGT2B17, UGT2B28, UIMC1, UNC5A, UNC5C, UPP1, UQCR10, UQCRB, UQCRFS1, UROS, USP12, USP14, USP2, USP24, USP28, USP39, USP7, UST, UVRAG, VAMP5, VAPA, VAX2, VCF1, VCL, VCPKMT, VDAC3, VHLL, VPS35, VPS53, VPS72, VTI1B, WBP2NL, WDR11, WDR26, WDR45, WDR81, WDR82, WFDC3, WNT10B, XK, YBX1, YBX3, YIPF1, YIPF2, YIPF3, YIPF6, YPEL1, YRDC, ZAP70, ZBTB16, ZBTB24, ZBTB47, ZBTB49, ZC3H12D, ZC3H8, ZC3HC1, ZCCHC2, ZDHHC2, ZEB1, ZFTRAF1, ZFYVE28, ZMAT4, ZMAT5, ZNF146, ZNF23, ZNF282, ZNF285, ZNF30, ZNF318, ZNF345, ZNF410, ZNF420, ZNF432, ZNF438, ZNF446, ZNF516, ZNF518B, ZNF549, ZNF570, ZNF578, ZNF599, ZNF646, ZNF691, ZNF768, ZNF772, ZNF791, ZNF814, ZNF831, ZNF839, ZNF853, ZNF878, ZNG1A, ZNG1B, ZP2, ZRANB1, ZRSR2, ZSCAN21, ZSCAN4, ZSWIM1, ZSWIM4, ZYG11A
